Paper: PMC12555889
Gene lists read by software from the paper's tables and supplementary files (Rummagene). Names were converted to human gene symbols, whatever the organism studied; row order is not kept.

Column: Supplementary_Data2.pdf-4-V
Genes (12): ATF3 CHAC1 DDIT3 FSCN1 GAPDH GDPD5 GPX4 LTF MYC PLIN2 PLIN5 PRC1

Column: Supplementary_Data2.pdf-5-Unnamed_0
Genes (6): ATF3 CHAC1 DDIT3 GAPDH GPX4 PLIN5
